Paper: PMC5787501
Gene lists read by software from the paper's tables and supplementary files (Rummagene). Names were converted to human gene symbols, whatever the organism studied; row order is not kept.

Column: oncotarget-09-691-s003.docx-0-Gene_Symbol
Caption: splicing events significantly enriched in the polysome-bound RNA (Figure 1A) corresponding to 567 genes (**Supplementary Table 2**)
Genes (61): TRPT1, ST7L, IFT88, MAZ, PPM1M, NASP, OGFR, TCEA2, MPI, ZFP1, CCNL2, CREB3L4, RANGRF, HROB, TMEM18, CCNT1, SMARCD3, AARS2, RALGPS2, TMUB2, RUSF1, ZNF714, MBD4, QTRT1, ZNF700, SOD2, HAGHL, PNISR, UQCC4, ANO6, ATP5IF1, DEPDC1, SETD4, ANKRD9, ZNF506, MRPL22, COX11, FNDC3B, CDK10, C9orf85, TRAPPC14, METTL25B, TEAD1, ZFC3H1, RUFY3, NADSYN1, ZNF511, NISCH, SEMA6C, HDAC6, USP20, KDM6A, XAF1, SLF2, DENND1A, EIF4H, CALCOCO1, ATRAID, PCTP, EFHC1, STS

Column: oncotarget-09-691-s003.docx-0-Gene_Symbol_1
Caption: splicing events significantly enriched in the polysome-bound RNA (Figure 1A) corresponding to 567 genes (**Supplementary Table 2**)
Genes (61): NADSYN1, OGFOD2, ANTKMT, PIP4P1, MRNIP, METTL26, MAT2A, UQCC4, TEAD1, CCNL1, MAP3K20, ZNF700, ZFC3H1, GTPBP3, STS, PRELID3A, TRPM3, LUC7L, SEC61A2, COQ4, TMEM126B, PWWP2A, ZFAND5, FN1, PCNP, CCNL2, ATP5MF, CCNT1, DDX17, SEMA6C, COX11, C11orf68, ZNF506, IFT52, C9orf85, UQCC1, TARBP1, NFKB2, ATP5IF1, MPI, RPS6KA3, METTL25B, DENND1A, ANKRD9, MAZ, PPHLN1, HDAC4, TRAPPC14, EFHC1, WWP2, NAA40, ZNF7, ST7, ZNF43, PMPCB, SMARCD3, DRC8, ANKRD49, KCTD7, RUSF1, RALGPS2

Column: oncotarget-09-691-s003.docx-0-Splice_Type
Caption: splicing events significantly enriched in the polysome-bound RNA (Figure 1A) corresponding to 567 genes (**Supplementary Table 2**)
Genes (60): NECTIN3, UNC119, OARD1, NFATC4, PRELID3A, RUSF1, IFT20, CCNL1, CLBA1, C11orf68, MRNIP, MAT2A, TMEM116, ZNF333, ATP5MF, ANKRD10, C2orf68, HDAC10, STS, MAP3K20, ANKRD49, ZNF692, TEAD1, ZFAND2B, ZFAND5, SLCO4A1, DTX3, TMEM53, METTL26, DDX11, SEC14L2, MLH3, TROAP, CNOT4, CCNL2, NAA16, PPFIA3, GTF2H2C, WRAP73, ZNF43, FAM161A, NAA40, CCDC90B, ZNF7, RPS6KA3, ZNRD2, ATF7, KCTD17, BUD31, PLEKHA1, DRC8, LRRC42, DDX17, SEC61A2, TANK, FMR1, PCMT1, COQ4, RMND5B, TRAPPC14

Column: oncotarget-09-691-s003.docx-0-Unnamed_3
Caption: splicing events significantly enriched in the polysome-bound RNA (Figure 1A) corresponding to 567 genes (**Supplementary Table 2**)
Genes (59): CMC2, DDX11, ATF7, NSD2, CCDC90B, SLCO4A1, EEF1AKMT1, METTL26, GSTK1, ULK3, FAM156B, RMND5B, SDR39U1, MLH3, ANKRD10, MRNIP, RMND1, TAF1D, DCUN1D4, LRRC23, NFATC2IP, STS, ZNF692, DTX3, ZDHHC15, PLPP5, HCFC1R1, TEAD1, BUB3, CCDC74B, PCGF5, SEC14L2, TRMU, PLD2, ZNF684, NUP42, C2orf68, DTNA, DGLUCY, MAPK8, SSH2, CNOT4, ANGEL1, NAA16, ZNF331, IDS, ZNF333, FLAD1, TMEM107, KCNAB3, MKI67, CLBA1, ZFAND2B, ASTE1, SLC9B2, PUS7, CCNL1, C2orf42, BUD31

Column: oncotarget-09-691-s003.docx-0-Gene_Symbol_2
Caption: splicing events significantly enriched in the polysome-bound RNA (Figure 1A) corresponding to 567 genes (**Supplementary Table 2**)
Genes (60): C21orf58, PIGG, AMDHD2, ARRDC1, KANSL3, FBXO44, SLC9B2, WDR6, TEAD1, IDE, EEF1AKMT1, ANGEL1, POSTN, ZNF302, ZCCHC8, TMCO6, MKI67, PKMYT1, TRMT44, MAPK11, ZXDC, SDR39U1, SLC39A13, ZNF675, CLK4, MAPK8, STS, UBXN4, CLBA1, LRP12, MITD1, BUB3, SDAD1, CCDC74A, FAM156A, CCDC74B, TAF1C, SSH1, RHOT2, MZF1, C2orf68, PTPRS, C2orf42, PARP2, ASTE1, CCDC90B, DTNA, DCAF8, BTAF1, ZDHHC15, DOK4, ZNF331, ZNF684, RMND1, NUDT6, DGLUCY, CMC2, NFATC1, GRIA3, DCUN1D4

Column: oncotarget-09-691-s003.docx-0-Gene_Symbol_3
Caption: splicing events significantly enriched in the polysome-bound RNA (Figure 1A) corresponding to 567 genes (**Supplementary Table 2**)
Genes (62): NUDT18, GPRASP2, CHRD, RHOT2, DALRD3, JMJD7, CLK2, WDR55, MAPK11, SCRN2, C20orf96, CLK4, PORCN, DGLUCY, MZF1, MITD1, STS, FAM13B, C21orf58, HUS1, DOK4, ARPP19, ZNF302, TADA1, CCDC74B, FASTK, BSDC1, ZNF300, SLC39A13, CCDC24, DNMT3B, C2orf42, TRMT13, ZCCHC10, SDAD1, BTAF1, PTPN18, ZCCHC8, MMP12, ALAS1, ZXDC, SRSF5, DCAF8, TMBIM4, UBXN11, PKIG, MAPK10, ARRDC1, ZNF675, PIDD1, ZNF655, CCDC74A, SLC29A2, MIS12, TEAD1, LRIF1, MXD3, RTL5, AMDHD2, PANK2, ZWINT, NECAB3

Column: oncotarget-09-691-s003.docx-0-Gene_Symbol_4
Caption: splicing events significantly enriched in the polysome-bound RNA (Figure 1A) corresponding to 567 genes (**Supplementary Table 2**)
Genes (63): CHRD, TLE1, UBAP2L, SYDE1, C21orf58, DNMT3B, CCDC74A, DALRD3, GPATCH2L, CCDC24, D2HGDH, CCDC14, MAP2, TEAD1, ZBED5, BSDC1, STS, C1orf54, ZNF286A, MAPK10, ZWINT, CHEK1, PSMC3IP, HSD11B1L, ZCCHC10, FAM133B, DNAL1, MUTYH, SLC26A6, MMP12, RFX2, WDR25, ZNF606, PHF8, LIN37, C20orf96, CLK1, SLC29A2, PINLYP, SCML2, FANCA, ALAS1, TRIM46, POM121, ADAM22, CLK2, NT5M, NDUFS2, ZNF300, PABPN1, MXD3, ARPP19, SCRN2, ISOC2, BRSK2, ZSWIM7, RTL5, NDUFAF5, SRSF2, ZNF655, MIS12, MIEF2, ARMC5

Column: oncotarget-09-691-s003.docx-0-Splice_Type_1
Caption: splicing events significantly enriched in the polysome-bound RNA (Figure 1A) corresponding to 567 genes (**Supplementary Table 2**)
Genes (64): TEAD1, CGREF1, CHRD, STS, HNRNPA1L2, LETMD1, NT5C2, TRIM36, POLRMT, SRSF1, MMP12, NCOR2, TJP1, MAP2, PSMA1, ACOX3, SLC75A1, GOLGA8A, WDR11, CHEK1, CIART, ZNF599, ZSWIM7, SLC26A6, ZBED5, C1orf54, ARMC10, RFX2, ZNF286A, CLK1, MTMR10, ARMC5, PHF19, IRF7, FAM120AOS, PILRB, CYB5R5, ZNF273, UBAP2, SLC25A29, MIEF2, NDUFAF5, YTHDC2, C20orf96, MUTYH, DNAL1, SCAMP5, RELL2, ADAM22, DNAJC25, CCDC14, CC2D1B, BOLA3, MIGA2, BRSK2, ZNF606, D2HGDH, SCML2, PABPC1L, CCDC24, MAGI2, CLDN15, SUPT7L, ZSCAN25

Column: oncotarget-09-691-s003.docx-0-Splice_Type_2
Caption: splicing events significantly enriched in the polysome-bound RNA (Figure 1A) corresponding to 567 genes (**Supplementary Table 2**)
Genes (62): UBALD1, POLR2J3, SCAMP5, MTHFS, GNAS, WASHC2C, NCOR2, ZNF599, SLC25A29, CERCAM, ZNF234, TIMM17B, CLCC1, CIART, PIGX, CGREF1, SPIN2B, RELL1, MAGI2, NCOA5, SCAF11, METTL3, HMBS, BOLA3, P4HTM, TEAD1, MTMR10, LENG8, CCDC14, C1orf54, YTHDC2, CYB5R5, CHEK1, STS, IQGAP1, SLC75A1, ZSCAN25, C1orf50, CASP8, TRIM13, LUC7L3, ZNF585A, ARL6, SLC25A25, ACOX3, FAM111A, PRR19, PHF14, SUPT20H, RALGPS1, ACAA1, DNAJB6, CLDN15, NSUN5, CC2D1B, ARMC10, RELL2, EOLA1, ZNHIT3, ZNF273, BICD1, DNAJC25

Column: oncotarget-09-691-s003.docx-0-Unnamed_9
Caption: splicing events significantly enriched in the polysome-bound RNA (Figure 1A) corresponding to 567 genes (**Supplementary Table 2**)
Genes (61): U2SURP, C1orf50, CGREF1, NBPF11, PFN2, P2RX5, CERCAM, DMPK, SAYSD1, ZNF584, METTL3, CC2D1B, NRBP2, IQCJ-SCHIP1, ZNF234, DNAJB6, VWA8, TIAM2, SULT1A3, CASP8, CASP3, FADS3, STS, EOLA1, FAM219B, ZNF585A, ZNF846, ABTB1, ZNF875, TEAD1, SCAF11, PIGP, RAD54B, ACAA1, C1orf159, LUC7L3, ARL14EP, BICD1, RELL1, PRPF39, SLC25A25, SPHK1, ARL6, CIRBP, LEMD2, MTHFS, METTL23, SLC15A4, ZNHIT3, CTTNBP2, GLI4, CEP95, CIART, TREX1, BCLAF1, POLR2J2, RECQL5, CLCC1, MTHFD2L, NCOA5, ZNF232

Column: oncotarget-09-691-s003.docx-0-Unnamed_10
Caption: splicing events significantly enriched in the polysome-bound RNA (Figure 1A) corresponding to 567 genes (**Supplementary Table 2**)
Genes (61): NBPF10, DMPK, FAM219A, TUBE1, SUGP2, ZNF232, CERCAM, C1orf50, CTTNBP2, PRPF3, STS, METTL23, SAYSD1, ZNF226, THYN1, ABHD17A, ARL14EP, POLM, RAD52, MTERF2, PEX13, C1orf159, LEF1, NBPF11, SAFB2, BCAS3, TRA2B, ZNF584, MTHFD2L, HIPK3, GFOD2, ABTB1, EXOSC9, BCLAF1, METTL17, CHRNA1, ZNF816, SIDT2, SLC15A4, ZNF846, CIRBP, SPEG, ARAP1, FIRRM, IQCB1, CEP95, VAMP2, CASP3, ZNF559, CEP68, RECQL5, DMAP1, PIGL, OXLD1, TMEM44, CASP8, NR2C2AP, RCOR3, CSPP1, TEAD1, CASK

Column: oncotarget-09-691-s003.docx-0-Gene_Symbol_5
Caption: splicing events significantly enriched in the polysome-bound RNA (Figure 1A) corresponding to 567 genes (**Supplementary Table 2**)
Genes (58): ABHD17A, NPRL2, ARAP1, RCOR3, OSGEP, ZNF816, TEAD1, CSNK1D, CEP68, METTL17, SHOX2, NAT9, USP8, S100A2, APTX, CASP3, DMAP1, CASK, C1orf159, KRABD4, CHRNA1, MEF2A, IP6K2, NAXD, PRMT7, AFG2B, ABHD14B, CENPT, FAM193B, PEX1, ZNF738, ZNF226, CSPP1, DIXDC1, TTYH2, HEXIM2, ZNF550, BAIAP2, NBPF10, ZNF211, THUMPD3, EXOC7, TMEM25, ZNF559, TRA2A, MTERF2, SIDT2, RC3H2, SAFB2, FIRRM, SUCO, CEP95, STS, RAD51D, GCFC2, BCAS3, MRS2, POLL

Column: oncotarget-09-691-s003.docx-0-Gene_Symbol_6
Caption: splicing events significantly enriched in the polysome-bound RNA (Figure 1A) corresponding to 567 genes (**Supplementary Table 2**)
Genes (58): CASK, POLB, CROT, EPC1, NAXD, HAUS7, APAF1, MEF2A, MECOM, RAB24, ZNF726, STX1A, HES6, ZNF211, ENDOV, S100A2, ZNF124, INTS6, RC3H2, GBA2, ZNF550, STS, CEP68, TEAD1, RBM6, ADGRB2, CENPT, TOR2A, PDZD4, TTC39C, USP6NL, SHOX2, CDK2, CAPN10, PRMT2, ZNF738, DIS3L2, KIF23, C17orf58, OSBPL6, SGSM3, NAT9, MRPS24, NPHP3, DIXDC1, CSNK1D, ABCD4, SPATA33, FIRRM, TMEM242, ENTREP2, APTX, MRS2, BAIAP2, ZNF528, ABHD14B, RWDD2A, THTPA

Column: oncotarget-09-691-s003.docx-0-Splice_Type_3
Caption: splicing events significantly enriched in the polysome-bound RNA (Figure 1A) corresponding to 567 genes (**Supplementary Table 2**)
Genes (60): C17orf58, HROB, DIS3L2, MECOM, ABCD4, HEATR5B, ZNF524, CENPT, ELMOD3, RWDD1, RBM6, CDK10, CALCOCO1, TMEM234, USP45, RAB15, ZNF528, HAUS5, RWDD2A, APAF1, ENDOV, SGSM3, CROT, SGSM2, STS, ANO8, DFFB, ZNF726, SPAG16, ABCC5, MRPS18C, TEAD1, PDE4DIP, ZNF124, POFUT2, ZNF721, B9D1, RB1CC1, TEX30, MINDY3, NOL12, SPATA24, STK32C, ADGRB2, EPB41, MRPS24, OSBPL3, CAPN10, SLC66A3, ZKSCAN5, CREM, NAT14, ING3, KIF21A, TOP3B, GAS2L1, TTC31, NAXD, CDK2, MCAT

Column: oncotarget-09-691-s003.docx-0-AARS2
Caption: splicing events significantly enriched in the polysome-bound RNA (Figure 1A) corresponding to 567 genes (**Supplementary Table 2**)
Genes (62): EIF4H, SPAG16, RUFY3, SETD4, MBD4, ABCC5, FAM185A, ZNF714, MCAT, ANO8, ZNF524, TEAD1, DFFB, HDDC2, ATRAID, SOD2, TTC14, NMRK1, KHDC4, RWDD1, MRPL22, ELMOD3, CREB3L4, STS, YIPF1, QTRT2, CREM, MRPS18C, HROB, NASP, FRYL, DEPDC1, PQBP1, IMMP1L, TMEM231, SGSM2, CALCOCO1, ZNF721, C17orf58, PNRC1, USP35, RB1CC1, HARS2, CDK2, UQCC4, B9D1, OS9, ZFP1, ENOSF1, CDK10, STK16, ZNF511, TEFM, CAPN10, NAT14, TNIK, C9orf85, RANGRF, CCNT1, ZKSCAN5, ANO6, PDCD2

Column: oncotarget-09-691-s005.docx-0-Gene_Symbol
Caption: splice events in polysome-bound RNA (280) mapped to 262 genes (Supplementary Tables 3 and **4**)
Genes (44): AHNAK, BBS5, BRPF1, ARFIP1, ACACA, ANKMY1, ADAMTS10, ANKS3, CENATAC, CAPRIN2, C2orf42, CARD19, ASCC3, C8orf58, BTN2A2, AP1G2, ANKRD11, AP4E1, BTBD3, AHDC1, BCAS3, ARSK, ARRDC1, BRSK2, ZNG1E, AMBRA1, AGTPBP1, ARL14EP, ANGEL1, BOC, ATF7, ATXN2, ABCA8, C2CD5, TRMO, TRAPPC14, BORA, CCDC74B, ALS2, AKAP13, BRD9, CC2D2A, ACSL3, ARL6

Column: oncotarget-09-691-s005.docx-0-Gene_Symbol_1
Caption: splice events in polysome-bound RNA (280) mapped to 262 genes (Supplementary Tables 3 and **4**)
Genes (43): FAM193B, FRS2, CLCN2, CCNYL1, DMTN, CHMP4A, FAM111A, DUSP12, DUSP28, FAM222B, FAM111B, DCLRE1C, CLASRP, CDIP1, DHX30, DENND5B, FAM219A, WHRN, FGFR1OP2, DTNA, CITED1, ELF2, ELMOD3, FAM13A, FADS3, CLK4, FBXL12, CEP192, FOXP4, FNDC3B, DEPDC1, CSPP1, EPC1, FRMD6, CENPV, EIF4H, FAM185A, CPEB2, ENTREP2, DET1, FASTKD3, DYRK1B, EMC9

Column: oncotarget-09-691-s005.docx-0-Gene_Symbol_2
Caption: splice events in polysome-bound RNA (280) mapped to 262 genes (Supplementary Tables 3 and **4**)
Genes (46): NPIPB3, LIG1, KIFC2, MAGI1, KCTD7, GIT2, HSF2, GLYCTK, IP6K2, MSANTD2, MADD, NCOR2, HIRIP3, HEMK2, MRPS33, MPPE1, IDE, KLHL8, VIRMA, LIN54, MTHFD1L, GUK1, GAPVD1, LRIF1, MLLT10, GOLGA4, MGAT1, NADSYN1, HAUS5, HMGA2, NFATC4, GTPBP3, KLHL42, KDM6A, NBPF15, LRR1, METTL22, INTS6, LEF1, MOSPD1, IGFLR1, NFKB2, HNRNPDL, LRP12, HDAC10, MLH3

Column: oncotarget-09-691-s005.docx-1-Gene_Symbol
Caption: splice events in polysome-bound RNA (280) mapped to 262 genes (Supplementary Tables 3 and **4**)
Genes (39): JADE1, PELI3, NUB1, PHF19, PCGF5, PIP5K1A, REPIN1, PAXBP1, RNF216, RNF146, PDCD11, PCGF6, POLR3G, NT5C, PEX1, RBM5, NUP42, RBM6, PDK1, RCOR3, OSGEP, PNISR, OSCP1, OTUD3, RIF1, PUS7, PALM2AKAP2, RAD52, PWWP2A, RMND1, OXR1, NUDT17, POLM, RASGRP2, PRRX1, PCDH1, NUDT6, PACRGL, PRDM2

Column: oncotarget-09-691-s005.docx-1-Gene_Symbol_1
Caption: splice events in polysome-bound RNA (280) mapped to 262 genes (Supplementary Tables 3 and **4**)
Genes (46): SRSF6, ST7L, TMEM62, TROAP, TIRAP, RRP8, TBL1X, TRIM33, SLC27A1, TP53INP1, SEMA6D, TGFBR2, AFG2B, TCF20, TOP3B, SCAF11, TRA2A, SENP7, SEMA6C, SMAD5, TMUB1, SOS1, SLC29A2, TRIM7, SNX27, TMEM106C, SPEG, SYNRG, SETX, SSH2, TAF8, TLCD5, TRMT10B, TRIM36, TMEM53, SLC25A29, SAFB2, PRELID3A, PPP4R3A, RPL41, THTPA, SLC25A25, TEX30, SETD6, RPRD2, TNFRSF14

Column: oncotarget-09-691-s005.docx-1-Gene_Symbol_2
Caption: splice events in polysome-bound RNA (280) mapped to 262 genes (Supplementary Tables 3 and **4**)
Genes (40): ZNF585A, ZCCHC10, WIZ, XAF1, ZNF692, ZNF35, ZNF626, UGGT2, ZNF263, TTC31, ZNF142, ZFAND1, ZIK1, ZNF268, ZNF821, TTC13, ZNF568, TTC39C, ZNF7, ZNF559, ZNF415, USP8, ZNF684, TTC14, ZSCAN9, ZNF605, ZNF200, ZNF205, WDR4, ZMYM5, ZNF599, ZNF267, ZSCAN2, ZNF410, ZNF273, UBE2G2, U2SURP, ZFYVE16, YIPF1, ZMYND8

Column: oncotarget-09-691-s004.docx-0-Gene_Symbol
Caption: genes and the radiation-induced splice events in polysome-bound RNA (280) mapped to 262 genes (**Supplementary Tables 3**)
Genes (45): LIN54, HROB, HIPK3, CPEB2, METTL3, FAM13B, PAX6, CCNL1, NDEL1, RSRP1, BTN3A1, BUB3, MAGI1, BBS5, BRICD5, PNISR, BICD1, HEXIM2, ARMCX3, ATG16L2, TENT2, FOXN2, MAP3K3, GMIP, MYL5, FBXL12, DTX2, NME6, FRMD6, EMSY, FBXL4, NHSL1, DDX50, C8orf58, FRS2, BRPF1, PWWP2A, E2F6, FADS3, DEDD2, BICRA, OSBPL6, ATXN2, KIF13B, FAM185A

Column: oncotarget-09-691-s004.docx-0-Gene_Symbol_1
Caption: genes and the radiation-induced splice events in polysome-bound RNA (280) mapped to 262 genes (**Supplementary Tables 3**)
Genes (44): SREK1, RCOR3, TRNT1, TOP3B, TANC2, TLCD5, PPP4R3A, STARD4, ZNF714, RNF146, WDR20, TLK2, ZNF544, TYW5, SOS1, TRIM33, TNFRSF25, ZNF232, TRMT44, ZIK1, ZSCAN30, ZNF234, SYNRG, TGFBR2, THAP5, ZMYND8, ZFAND1, STRN3, ZNF85, TNRC6A, TRMT10B, VPS9D1, SLCO4A1, TIAL1, SRRM1, TMEM161B, QTRT2, ZNF140, ZNF138, PXK, ZNF418, RIF1, ZNF227, ZNF816
